Paper: PMC11752451
Gene lists read by software from the paper's tables and supplementary files (Rummagene). Names were converted to human gene symbols, whatever the organism studied; row order is not kept.

Column: mcid081164.ww.pdf-23-S6
Genes (10): RPS13, RPS15, RPS16, RPS17, RPS18, RPS19, RPS20, RPS21, RPS23, RPS24
